Paper: PMC10268530
Gene lists read by software from the paper's tables and supplementary files (Rummagene). Names were converted to human gene symbols, whatever the organism studied; row order is not kept.

Column: 13690_2023_Article_1122.pdf-1-Gene
Genes (5): CYP27B1 DHCR7 GC NADSYN1 RXRA

Column: 13690_2023_Article_1122.pdf-5-CYP24A1
Genes (5): CYP24A1 CYP27A1 CYP27B1 CYP2R1 VDR

Column: 13690_2023_Article_1122.nxml--Gene
Caption: The flow diagram of the study selection process is shown in Fig. **1**  Characteristics of the included studies according to the gene methylation sites and its effect on vitamin D levelsCYP27B1RXRANADSYN1GCDHCR7CYP24A1OSBPL5CYP27A1CYP2R1VDR
Genes (10): CYP24A1 CYP27A1 CYP27B1 CYP2R1 DHCR7 GC NADSYN1 OSBPL5 RXRA VDR
